Gene lists read by software from the paper's tables and supplementary files (Rummagene). Names were converted to human gene symbols, whatever the organism studied; row order is not kept.

Genes (6): POSTN COL4A1 LAMC1 GAPDH SERPINF1 RAMP3
Column: v1.xml-Table_1-Gene

Genes (6): RAMP3 COL4A1 POSTN FAP LAMC1 SERPINF1
Column: v1.xml-Table_2-Antibody_name

Genes (5): RAMP3 LAMC1 POSTN SERPINF1 COL4A1
Column: v1.xml-Table_5-Gene; v1.xml-Table_8-Gene; v1.xml-Table_9-Gene

Paper: PMC13610161
